Paper: PMC13686582
Source: Rummagene, which extracts columns of genes from supplementary tables. Genes are given as human symbols even where the study used another organism, and not in the table's order.

Column: v1.xml-TABLE_2-ID
Genes (7): C2 C3 C4A C5 C6 C7 C9
